Paper: PMC3141405
Gene lists read by software from the paper's tables and supplementary files (Rummagene). Names were converted to human gene symbols, whatever the organism studied; row order is not kept.

Column: 1746-6148-7-33.nxml--Genes
Caption: immunolabelled by the antibodies for the two proteins were scattered in the adenomas (Table **5**)  Immunohistochemical score for epithelial tumor cells and fibroblasts in benign and malignant mammary tumors, expressed as the average percentage from ten fieldsMMP-2MMP-9MMP-13MT1-MMPTIMP-2
Genes (8): MMP13, MMP14, MMP2, MMP9, RECK, TIMP1, TIMP3, TMBIM4

Column: 1746-6148-7-33.nxml--Gene
Genes (7): MMP13, MMP14, MMP2, MMP9, RECK, TIMP1, TIMP3
